Paper: PMC10834579
Gene lists read by software from the paper's tables and supplementary files (Rummagene). Names were converted to human gene symbols, whatever the organism studied; row order is not kept.

Column: 41598_2024_53112_MOESM2_ESM.xlsx-Table_S2-Table_S2_pleiotropic_genes_detected_by_PLACO_FDR_0_05
Genes (135): GPR19, STX1A, GRK5, NUCLEOLIN, DNMT3A, MLLT6, TSBP1, GNPTAB, ADGRG6, FSCN2, PSMC5, MRPL33, TSSK6, KMT5A, NUDT6, FNDC3B, SLC4A1AP, MAU2, GCKR, ABITRAM, MPHOSPH9, SMOC1, MAPKAP1, TM6SF2, TRIB1, KRTCAP3, GPN1, TAOK2, SCAND1, CDKN2C, OR8K3, PPARG, PM20D1, ZNF512, DLST, NQO1, PPP6R3, CCDC66, NRBP1, MYO9B, ARL15, STRADA, NSF, C1orf54, TOMM40, DCBLD2, SAR1B, MOS, DOT1L, SNTA1, PRPF3, ADAMTSL3, GTF3C2, KLF11, NECAB3, PAPPA, INO80E, SKIC2, CENPW, TARS2, SPATA31H1, SDC2, PROX2, TRIM63, TIAM2, VPS37D, YJEFN3, WDR70, UBXN6, TNS2, AP3B1, ELP1, DNAJC30, RPS10-NUDT3, PDE5A, FIMP1, ANAPC10, PCLO, PPM1G, CDK2AP1, NDUFS3, MTRFR, HMCES, CHPT1, ZNF101, TET2, PTPRJ, SNX17, SUGP1, MTMR3, AFG2A, GATAD2A, DCAKD, WWC2, ZBTB7B, DCST2, CTNNAL1, FOXP1, OTUD4, FNDC4, BBS4, BABAM2, HLA-DRB5, FAF1, PBX4, FOXO1, SBNO1, ARHGEF40, WNT4, FOLH1, FRRS1L, LRRC37A, USP53, DNAJC13, ARL17B, ACTL10, RPL17-C18orf32, APOC1, RILPL2, NPPC, TMEM219, GPAM, RPL23, NUDT3, SNF8, BUD23, PLEC, ARLN, EIF2B4, INPP5B, ZNF521, SOCS5, ZNF219, IFT172, DOC2A
